Gene lists read by software from the paper's tables and supplementary files (Rummagene). Names were converted to human gene symbols, whatever the organism studied; row order is not kept.

Genes (12): KIT, PDGFRA, PIK3CA, PTEN, PTPN11, RB1, RET, SMARCB1, SMO, SRC, STK11, TP53
Column: mmc1.pdf-6-Unnamed_1

Paper: PMC13813934
